Paper: PMC11446647
Source: Rummagene, which extracts columns of genes from supplementary tables. Genes are given as human symbols even where the study used another organism, and not in the table's order.

Column: v1.xml-Table_4-Transcript_Cluster_ID
Genes (15): IL7 XAGE1B TP63 KLF2 FASLG ZBTB46 CD38 MAGEA10 MAGEA3 IFI27 MAGEA4 MAGEC2 MAGEA12 IFNG GBP1
